Source: Rummagene, which extracts columns of genes from supplementary tables. Genes are given as human symbols even where the study used another organism, and not in the table's order.

Genes (15): SOX9, E2F1, DUX4, PDCD5, BMP15, RASAL1, POMC, MTNR1A, RUNX1, SOX2, ZCCHC10, TP53, NR5A1, DHX36, STAT3
Column: fonc-13-1253238.nxml--Protein_interactor
Caption: we summarize some of the target proteins of PITX1 and the corresponding functions ( **Table 2**)  Interacting partners of PITX1 and their effect on functionbHLHBMP15c-AblDUX4E2F1ERαhCYP11B1IRF3 and IRF7LHβMTNR1AP53Pan1PDCD5POMCRASAL1RHAURUNX1SF-1Sirt1SOX2SOX9STAT3ZCCHC10

Paper: PMC10570508
